Paper: PMC9389904
Source: Rummagene, which extracts columns of genes from supplementary tables. Genes are given as human symbols even where the study used another organism, and not in the table's order.

Column: fphar-13-911810.nxml--Unnamed_12
Caption: of IGU, such as leukopenia and elevated LFTs. According to the results shown in **Table 3**  Other subgroup analysisS15S17S18S19S20S21S22S23S25S24S26
Genes (10): RPS19 RPS26 RPS24 RPS21 RPS23 RPS18 RPS17 RPS25 RPS20 RPS15
